Paper: PMC5687159
Source: Rummagene, which extracts columns of genes from supplementary tables. Genes are given as human symbols even where the study used another organism, and not in the table's order.

Column: jcav08p3456.nxml--Gene_symbol
Caption: We then defined the statistical criteria for selecting aberrant-expressed circRNA using a q-value of <0.00**1**  Differentially expressed circRNA between bladder cancer samples and adjacent normal samplesNCAPD2FLNASYNM*MYH11IGF2DESCFDRPPH1TMSB4XCOL1A1H19COL6A2JUNFOSBACTG2SYNPO2HIST1H2ALTAGLNZFP36TPM1BNC2HIPK3TNS1FOSTPM2FCGR2ACNN1CSRP1IGFBP5COL6A1DNAJB1
Genes (29): CSRP1, TPM2, ACTG2, BNC2, TPM1, TNS1, FCGR2A, CFD, DES, TAGLN, JUN, COL6A2, FOSB, SYNM, NCAPD2, MYH11, FOS, IGF2, ZFP36, COL1A1, CNN1, IGFBP5, SYNPO2, H2AC16, DNAJB1, COL6A1, TMSB4X, HIPK3, FLNA
